Paper: PMC11412381
Source: Rummagene, which extracts columns of genes from supplementary tables. Genes are given as human symbols even where the study used another organism, and not in the table's order.

Column: iovs-65-11-25.nxml-Table_2-Unnamed_0
Genes (7): CCL2, IL6, CXCL10, CXCL13, PGF, CRP, CXCL12

Column: iovs-65-11-25.nxml-Table_3-Explanatory_Variable_s; iovs-65-11-25_s001.pdf-0-Unnamed_0
Genes (9): CCL2, CRP, CXCL12, VEGFA, CXCL8, CXCL10, PGF, CXCL13, IL6
